Paper: PMC8938843
Gene lists read by software from the paper's tables and supplementary files (Rummagene). Names were converted to human gene symbols, whatever the organism studied; row order is not kept.

Column: pharmacy-10-00040.nxml--Comment_C
Caption: questionnaires, the students made use of that option. The individual comments are listed in **Table 2**  Individual comments of the respondentsC1C2C3C4C5C6C7C8C9
Genes (7): C9 C5 C2 C6 C7 C3 C4A
